Paper: PMC12465306
Source: Rummagene, which extracts columns of genes from supplementary tables. Genes are given as human symbols even where the study used another organism, and not in the table's order.

Column: 12864_2025_11954_MOESM5_ESM.xlsx-S9_lncRNA-gene_pairs-Unnamed_6
Genes (35): HOXC10 LGR5 CNIH3 BEST2 RBM42 CYYR1 RNF38 KCNIP2 TSPAN8 LRFN1 AXIN2 TAFA3 ZMPSTE24 TNFRSF11B TANC2 DAZAP1 SPCS2 MEOX1 ACOT11 COL26A1 FGL1 NFIB MRPS33 ARHGAP4 TUBA4A GUCY1A2 BDKRB2 SLC9A5 RGS8 MAP3K1 P4HB TMEM132C PLEKHG4 PCBP4 FN3KRP
